Source: Rummagene, which extracts columns of genes from supplementary tables. Genes are given as human symbols even where the study used another organism, and not in the table's order.

Genes (26): PTGS2, TREM1, NR3C1, NFKB1, CCL5, TIMP1, CSF2, CYBB, CCL7, TNFSF13, CD40, CCL3, IL15, IL1B, CCL4, IL1RN, S100A8, CDC42, CD80, CD36, ICAM1, CXCL8, ABCB1, IL6, CREM, ACKR3
Column: 41598_2022_16117_MOESM2_ESM.xlsx-Table_S1-Table_S1_The_list_of_genes_that_were_commonly_expressed_in_the_canonical_pathways_of_6_24_and_72_h
Caption: macrophage activation, and the downregulated gene CD36 was related to M2 macrophages (Supplementary Table **S1**)  Supplementary Tables

Genes (29): S100A8, CCL3, IL13, IL17A, CXCL11, IL10, IL4, NR4A1, MITF, CCL5, LCN2, ALDH1A2, CCL22, CD80, ADGRE1, CCL4, CSF2, PTGS2, CD40, IL1RN, F3, IL5, IL6, GJC1, IDO1, CD163, PI3, GAPDH, CD36
Column: 41598_2022_16117_MOESM2_ESM.xlsx-Table_S6-Table_S6_Nucleotide_sequences_of_the_primers_used_in_this_study
Caption: macrophage activation, and the downregulated gene CD36 was related to M2 macrophages (Supplementary Table **S1**)  Supplementary Tables

Paper: PMC9276657
